Source: Rummagene, which extracts columns of genes from supplementary tables. Genes are given as human symbols even where the study used another organism, and not in the table's order.

Genes (7): CDKN2C, CKS1B, F11R, IL6R, SLAMF7, TENT5C, TRIM33
Column: EJH-114-400.nxml-TABLE_1-Gene_name

Paper: PMC11798765
